Source: Rummagene, which extracts columns of genes from supplementary tables. Genes are given as human symbols even where the study used another organism, and not in the table's order.

Genes (19): ABCD3, ADAM20, AP1G1, ATL2, ATP5MJ, CUL3, ETF1, H2AZ1, HAUS6, HBS1L, IRS2, MAFB, PNRC2, PTTG1, SLU7, TBPL1, TP53INP1, ZBTB5, ZNF211
Column: cin-6-0315.nxml--Gene_symbol
Caption: down-regulated by cisplatin (Table 8), and 33 did not correlate with any one-sample comparisons (**Table 9**)  Two-sample comparison B-statistic analysis: transcripts abundant in 25 μM transplatin treatments (relative to 1 μM cisplatin treatments) for which a one-sample origin of differential expression could not be determinedCUL3LOC284723TP53INP1H2AFZLOC144438HBS1LPNRC2ARL6IP2PTTG1LOC200933ADAM20ZBTB5C14orf2HIS1ZNF211ABCD3MAFBFLJ10560ETF1IRS2SLU7AP1G1FAM29ATBPL1

Paper: PMC2623290
